Gene lists read by software from the paper's tables and supplementary files (Rummagene). Names were converted to human gene symbols, whatever the organism studied; row order is not kept.

Genes (5): EGFR VEGFA CD33 CD52 CTLA4
Column: CDI2011-890758.nxml--Target
Caption: treatment of colorectal, breast, head and neck, nonsmall cell lung, and renal cell cancer (**Table 1**)  FDA-approved MoAbs for cancer patientsCD20ErbB2CD33CD52EGFRVEGFCTLA-4

Paper: PMC3253445
